Source: Rummagene, which extracts columns of genes from supplementary tables. Genes are given as human symbols even where the study used another organism, and not in the table's order.

Genes (1600): A1BG, ABHD13, ABI3, ABLIM1, ABRAXAS1, ACADVL, ACAP1, ACAP2, ACTB, ACTG1, ADA, ADA2, ADAP1, ADD1, ADGRE2, ADGRG1, ADK, ADNP, ADPGK, ADPRM, ADRM1, AEBP2, AFF4, AGTRAP, AHNAK, AIDA, AIF1, AKAP13, AKAP7, AKIRIN2, AKNA, AKR1A1, ALDOA, ALG13, ALG3, ALG5, ALOX5, ALOX5AP, AMD1, ANAPC16, ANKH, ANKRD13D, ANKRD28, ANKRD44, ANKRD49, ANP32B, ANXA1, ANXA2, ANXA4, ANXA5, AP1B1, AP1M1, AP1S2, AP3B1, APBB1IP, APLP2, APOBEC3G, APOBR, APPL1, AQP3, ARF1, ARF4, ARF6, ARFGAP3, ARFGEF1, ARHGAP25, ARHGAP4, ARHGAP45, ARHGAP5, ARHGDIB, ARHGEF2, ARHGEF40, ARHGEF6, ARID1B, ARID3A, ARID5B, ARL4A, ARL6IP5, ARMH1, ARPC1B, ARPC2, ARPC3, ARPC5, ARPC5L, ARRDC1, ARRDC2, ARSA, ASAP1, ASCC2, ASH1L, ASXL1, ATF2, ATF4, ATF6B, ATF7IP2, ATG101, ATM, ATOX1, ATP2B1, ATP2B4, ATP5F1A, ATP5F1B, ATP5F1C, ATP5F1E, ATP5MC2, ATP5MC3, ATP5ME, ATP5MF, ATP5MG, ATP5MK, ATP5PF, ATP6AP2, ATP6V0B, ATP6V1D, ATP6V1H, ATXN1L, ATXN2, ATXN7L3B, AURKAIP1, AZIN1, B2M, B3GNT2, B4GALT3, BACH1, BAK1, BBC3, BCKDK, BCL11B, BCL2, BCL2A1, BCL7C, BCLAF1, BECN1, BEX2, BEX3, BICD2, BID, BIN1, BIRC3, BLCAP, BLOC1S2, BMAL1, BRD3, BRD9, BSG, BST1, BST2, BTF3, BTG1, BTG2, BTK, BTN3A1, BUD31, C12orf75, C12orf76, C1GALT1, C1GALT1C1, C1orf162, C1orf174, C1orf21, C1orf52, C22orf39, C2orf69, C3orf38, CALHM2, CALHM6, CALM1, CALM2, CALR, CALU, CAMK1D, CAMK2D, CAND1, CANX, CAPG, CAPN2, CAPZB, CARD11, CARD19, CARD8, CASP3, CASP8, CAST, CBR4, CBX3, CCDC107, CCDC137, CCDC167, CCDC174, CCDC59, CCDC69, CCDC90B, CCM2, CCNB1IP1, CCNC, CCND3, CCNG2, CCNI, CCNL1, CCNT2, CCPG1, CCR1, CCR7, CCS, CCT8, CD164, CD1D, CD2, CD244, CD247, CD27, CD28, CD302, CD37, CD3D, CD3E, CD3G, CD40LG, CD47, CD48, CD5, CD52, CD55, CD59, CD63, CD69, CD7, CD74, CD79A, CD82, CD83, CD84, CD86, CD99, CDC42, CDK2AP2, CDK6, CDKN2D, CDV3, CEMIP2, CENPC, CEP135, CEP20, CFAP20, CFL1, CFLAR, CGRRF1, CHCHD10, CHCHD2, CHID1, CHKB, CHMP1B, CHMP2B, CHMP3, CHPT1, CHRAC1, CHST12, CHTOP, CIB1, CIRBP, CISD2, CISH, CITED2, CKAP2, CKAP4, CKS2, CLASRP, CLEC2B, CLEC2D, CLEC4A, CLIC1, CLIP1, CLK1, CLK4, CLN8, CLPX, CMC2, CMPK1, CNIH1, CNN2, CNOT11, CNOT7, CNPY2, CNPY3, CNST, COG2, COMMD3, COMMD6, COMMD8, COPB2, COPE, COPG1, COPZ1, COQ10B, COQ8A, CORO1A, CORO1B, COTL1, COX4I1, COX5A, COX6A1, COX6B1, COX6C, COX7A2, COX7B, COX7C, COX8A, COXFA4, CPPED1, CRBN, CRCP, CREBRF, CREG1, CRELD2, CREM, CRIP1, CRIP2, CRK, CRLF3, CRTAP, CRTC2, CSF3R, CSNK1D, CSNK1G3, CST3, CSTF2T, CTBP2, CTDSPL2, CTNNA1, CTNNB1, CTNNBL1, CTSD, CTSS, CTSW, CTSZ, CUTA, CUTC, CUX1, CWF19L2, CXCR4, CXXC5, CYB561A3, CYB5A, CYB5R4, CYBA, CYC1, CYRIA, CYRIB, CYTIP, DAAM1, DAD1, DAP, DAPP1, DAZAP1, DAZAP2, DBI, DBNL, DCAF13, DCAF6, DCK, DCPS, DDA1, DDAH2, DDOST, DDX21, DDX39B, DDX42, DDX5, DDX60, DEDD2, DEGS1, DEK, DERL1, DERL2, DGKD, DHRS3, DIS3L2, DLST, DMAP1, DMTF1, DNAJB1, DNAJB11, DNAJB9, DNAJC1, DNAJC3, DNAJC8, DNMT3A, DOCK8, DPEP2, DPP4, DPYSL2, DRAM2, DRAP1, DSTN, DTYMK, DUSP1, DYNC1LI1, DYNLL1, EAF2, EBPL, ECH1, ECSIT, EDEM2, EEA1, EEF1A1, EEF1B2, EEF1D, EFHD2, EGR1, EHD1, EIF1, EIF1B, EIF2B1, EIF2S2, EIF2S3, EIF3E, EIF4A1, EIF4A2, EIF5, ELF2, ELK4, ELMO1, ELOB, ELOVL5, ELP2, ELP5, EMC7, EMILIN2, EML4, EMP3, ENO1, ENSA, ENTPD1, ENY2, EPRS1, EPSTI1, EREG, ERGIC3, ERLEC1, ERN1, ERO1B, ERP44, ESF1, ESYT1, ETS2, EVI2B, EVL, EXOC5, EZR, FAABTP, FAM117A, FAM133B, FAM53B, FAM53C, FAM76B, FAM89B, FAS, FAU, FBRS, FBXL3, FBXO11, FCGR2A, FDX1, FHL3, FKBP11, FKBP2, FLOT2, FMNL1, FNBP1, FNBP4, FNDC3B, FOS, FOSB, FOSL2, FOXP1, FRYL, FSAF1, FTH1, FUNDC2, FUS, FYB1, FYTTD1, G3BP2, GAPDH, GAPT, GATA3, GATAD2A, GBP4, GCC2, GCDH, GDI1, GDI2, GGA1, GGA2, GGNBP2, GIGYF1, GIMAP1, GIMAP2, GIMAP7, GLIPR1, GLRX, GLTP, GLUL, GMPS, GNAQ, GNG5, GNL2, GON7, GORASP2, GOSR1, GPAA1, GPR183, GPSM3, GPX1, GRAP2, GRK3, GSAP, GSN, GSPT1, GSTK1, GTF2I, GUCD1, GUK1, GUSB, GYG1, GZMK, GZMM, H1-2, H2AZ1, H2AZ2, H2BC12, H3-3B, HAUS3, HBP1, HCK, HCST, HDAC1, HDDC2, HDHD5, HDIP1, HDLBP, HEBP1, HELZ2, HEXA, HEXD, HGSNAT, HHEX, HIBCH, HLA-A, HLA-B, HLA-C, HLA-DMA, HLA-DMB, HLA-DPA1, HLA-DPB1, HLA-DQA1, HLA-DQB1, HLA-DRA, HLA-DRB1, HLA-DRB5, HM13, HMGA1, HMGN1, HMGN2, HMOX1, HMOX2, HNMT, HNRNPA0, HNRNPA1, HNRNPA1L2, HNRNPA2B1, HNRNPDL, HNRNPK, HNRNPL, HOPX, HPS3, HPS4, HSD17B10, HSD17B8, HSP90AA1, HSP90B1, HSPA14, HSPA4, HSPA5, HSPA8, HVCN1, ID1, ID2, IDH2, IDH3B, IDI1, IDS, IER2, IER5, IFI27L2, IFI30, IFI35, IFI44L, IFI6, IFIT1, IFITM1, IFITM2, IFNAR2, IFNGR1, IFRD1, IGFBP7, IGLL5, IL1B, IL2RG, IL32, IL4R, IL6ST, IL7R, ING3, INPP4B, IQGAP2, IRAG2, IRF1, IRF2BP2, IRF7, IRF8, IRS2, ISCA1, ISG15, ISG20, ISOC2, ITFG1, ITGAX, ITGB1, ITGB1BP1, ITGB7, ITM2C, ITPK1, ITPKB, ITSN2, JAGN1, JAK1, JAK2, JAK3, JAML, JARID2, JAZF1, JCHAIN, JPT1, JTB, JUNB, JUND, KAT6A, KDELR1, KDELR2, KDM2A, KDM2B, KDM6B, KIAA0930, KIAA1143, KIF2A, KLF2, KLF4, KLF6, KLF9, KLRB1, KLRD1, KLRG1, KMT2E, KRAS, KRTCAP2, KYNU, LAIR1, LAMP1, LAMTOR5, LAP3, LAPTM5, LARS1, LAT2, LBH, LCK, LCOR, LDHA, LDHB, LEF1, LENG1, LEPROT, LGALS1, LGALS3, LGALS3BP, LGALS9, LILRB4, LIMD2, LMAN1, LMAN2, LMBRD1, LMO2, LMO4, LONP2, LPCAT1, LPIN2, LPXN, LRPAP1, LRRC59, LRRFIP2, LRRK2, LSM4, LTA4H, LTB, LY86, LY9, LYAR, LYL1, LYN, LYPLAL1, LYSMD2, LZIC, MACROH2A1, MAL, MALT1, MANF, MAP3K1, MAP3K13, MAP3K8, MAP4K1, MAPKAP1, MAPRE2, MARCKS, MARCKSL1, MAT2A, MATK, MBD2, MBD4, MBNL1, MBOAT7, MCL1, MCUR1, MDM4, MECP2, MED11, MED13, MED17, MED23, MED29, MED30, MEF2A, MEF2C, MEI1, MESD, METAP1, METTL9, MFF, MFSD1, MGAT1, MGST1, MGST2, MID1IP1, MIDEAS, MIDN, MIER1, MIF, MKNK2, MLEC, MLLT3, MNDA, MOAP1, MOB1A, MPC1, MPP1, MPPE1, MRPL12, MRPL23, MRPL32, MRPL44, MRPL46, MRPL48, MRPL49, MRPL51, MRPL52, MRPL9, MRPS14, MRPS34, MSI2, MSL2, MT-ND2, MT-ND3, MT-ND4L, MT2A, MTDH, MTHFD2, MTSS1, MXD4, MYDGF, MYG1, MYH9, MYL12A, MYL12B, MYL6, MYLIP, MYO1F, MYO1G, MZT2B, N4BP2L1, N4BP2L2, NACA, NADSYN1, NAMPT, NANS, NAP1L1, NAXE, NBEAL1, NBPF10, NCF1, NCF2, NCF4, NCK1, NCLN, NCOA4, NCOA7, NCOR2, NCSTN, NDUFA1, NDUFA11, NDUFA13, NDUFA5, NDUFA6, NDUFA8, NDUFAB1, NDUFAF3, NDUFB10, NDUFB11, NDUFB3, NDUFB4, NDUFB6, NDUFB7, NDUFC2, NDUFS5, NDUFS6, NDUFV2, NEDD9, NFATC1, NFATC2IP, NFATC3, NFIC, NFKBIA, NFKBID, NFU1, NHERF1, NHP2, NIPAL3, NIPSNAP3A, NKAP, NLRP1, NME1, NME3, NME4, NMI, NOC4L, NOL4L, NOP10, NOP53, NOP58, NOSIP, NPAT, NPC2, NPDC1, NPLOC4, NPM1, NPM3, NR1H2, NR3C1, NR4A1, NR4A2, NRBF2, NSA2, NSD3, NSG1, NSMAF, NSMCE3, NT5C, NT5C3A, NUB1, NUCB1, NUCB2, NUCKS1, NUDT4, NUDT5, NUP160, NUP210, NUP88, NXF1, NXT1, OAS1, OAZ2, ODC1, OFD1, OGA, OGFRL1, OLA1, OPN3, ORAI1, ORAI2, ORAI3, ORMDL1, ORMDL2, OS9, OSER1, OST4, OSTC, OXA1L, OXR1, P2RY10, P2RY8, P4HA1, P4HB, PABPC1, PABPC4, PAIP2, PAPOLA, PARP9, PATL1, PBXIP1, PCBP2, PCNP, PCNX1, PCSK7, PDCD6IP, PDE3B, PDE4B, PDE4D, PDHX, PDIA3, PDIA4, PDIA6, PDK1, PDXDC1, PDXK, PEBP1, PET100, PEX16, PFDN5, PFKFB3, PFKL, PFN1, PGAM1, PGM1, PGRMC2, PHF21A, PHF3, PHLDA1, PHPT1, PHTF2, PHYKPL, PIEZO1, PIK3AP1, PIK3CD, PIK3IP1, PIP4P1, PIP4P2, PITHD1, PKM, PLAAT3, PLAAT4, PLAC8, PLD3, PLEK, PLEKHA1, PLEKHB1, PLP2, PLRG1, PLXDC2, PMAIP1, PMF1, PML, PMVK, PNISR, PNPLA6, PNPLA8, PNPT1, PNRC1, POLD4, POLK, POLR1D, POLR2D, POLR2L, POLR2M, POMP, POU2F2, PPA1, PPAN, PPCS, PPDPF, PPIB, PPID, PPIL4, PPIP5K2, PPP1R15A, PPP1R15B, PPP5C, PRCP, PRDM1, PRDM2, PRDX1, PRDX2, PRDX3, PRDX4, PRDX5, PREB, PRELID1, PREX1, PRKAR1A, PRKCA, PRKCB, PRKCD, PRKCH, PRKCQ, PRKRIP1, PRMT9, PRPF18, PRPF38B, PRPF40A, PRPF8, PRPS2, PRR13, PSAP, PSD4, PSENEN, PSIP1, PSMA3, PSMA4, PSMA5, PSMB1, PSMB2, PSMB3, PSMB6, PSMB7, PSMB8, PSMD8, PSME2, PSME3, PSME4, PSMG3, PSPC1, PSTPIP2, PTAR1, PTBP1, PTGER2, PTGER4, PTMA, PTMS, PTP4A1, PTP4A2, PTPN1, PTPN6, PTPRC, PTPRCAP, PTPRE, PUM3, PXK, PYCARD, PYGL, PYHIN1, QRSL1, R3HDM4, RAB11FIP1, RAB31, RAB32, RAB4A, RAB4B, RAB5C, RAB5IF, RAB8B, RAB9A, RABAC1, RABGAP1L, RABGGTB, RABIF, RABL2B, RACK1, RAD1, RALB, RAMAC, RANBP2, RAP1A, RAP2C, RAPGEF1, RASA4, RASGEF1B, RASGRP2, RASSF1, RASSF2, RB1, RBM23, RBM33, RBM38, RBM7, RBMS1, RBMX, RBX1, RCAN3, RCN2, RCSD1, REEP5, REL, RENBP, RER1, REV3L, RFLNB, RFX5, RGCC, RGS19, RHOB, RHOG, RHOH, RICTOR, RILPL2, RIOK3, RIPK2, RLIM, RMC1, RMND5A, RNASE2, RNASE6, RNASET2, RNF113A, RNF130, RNF138, RNF141, RNF145, RNF181, RNF19A, RNF213, RNF216, RNF220, RNF44, RNMT, ROCK1, ROMO1, RORA, RPL10, RPL10A, RPL11, RPL12, RPL13, RPL13A, RPL14, RPL15, RPL17, RPL18, RPL18A, RPL19, RPL21, RPL22, RPL23, RPL23A, RPL24, RPL26, RPL27, RPL27A, RPL28, RPL29, RPL30, RPL31, RPL32, RPL34, RPL35, RPL35A, RPL36, RPL36A, RPL37, RPL37A, RPL38, RPL39, RPL41, RPL5, RPL6, RPL7, RPL7A, RPL8, RPL9, RPLP2, RPN1, RPN2, RPP30, RPRD1A, RPS10, RPS11, RPS12, RPS13, RPS14, RPS15, RPS16, RPS18, RPS19, RPS19BP1, RPS2, RPS20, RPS21, RPS23, RPS24, RPS25, RPS26, RPS27, RPS27A, RPS27L, RPS28, RPS29, RPS3, RPS3A, RPS4X, RPS5, RPS6, RPS8, RPS9, RPSA, RPSA2, RRAGA, RRAS2, RRBP1, RSF1, RSL1D1, RSL24D1, RSRC2, RSRP1, RTL8C, RTN3, RWDD4, S100A10, S100A11, S100A4, S100A6, S100A8, S100A9, SAMHD1, SAMSN1, SAR1B, SARAF, SBF2, SC5D, SCAF11, SCAND1, SCCPDH, SCIMP, SCLT1, SCML4, SCPEP1, SDCBP, SDF2L1, SDF4, SDHA, SEC11A, SEC11C, SEC13, SEC14L1, SEC61A1, SEC61B, SEC61G, SEC62, SECISBP2, SECTM1, SELENOS, SELENOT, SELENOW, SELL, SELPLG, SEMA4A, SENP2, SERBP1, SERF2, SERPINB1, SERTAD3, SESN3, SET, SETD3, SF1, SF3B3, SF3B5, SFT2D1, SH2D1A, SH2D2A, SH2D3C, SH3BGRL, SH3BGRL3, SH3BP2, SH3KBP1, SH3YL1, SHARPIN, SHISAL2A, SHKBP1, SHLD2, SIAH2, SIDT2, SIGIRR, SIK1, SIL1, SIPA1, SIRAL2, SIRPB1, SIT1, SKAP2, SKIL, SLA2, SLAMF6, SLAMF7, SLC25A24, SLC25A3, SLC25A6, SLC2A3, SLC2A6, SLC35B1, SLC35F6, SLC38A10, SLC39A4, SLC39A7, SLC40A1, SLC44A1, SLC44A2, SLC4A1AP, SLC7A6OS, SLCO3A1, SLIRP, SLMAP, SLU7, SMAD3, SMAGP, SMARCA5, SMARCD1, SMC1A, SMDT1, SMIM14, SNAP23, SND1, SNN, SNRK, SNRNP200, SNRPB, SNRPD1, SNRPD3, SNX10, SNX2, SNX3, SNX5, SNX9, SOCS2, SOCS3, SOX4, SP100, SP110, SP140L, SPCS1, SPCS2, SPCS3, SPG11, SPG21, SPN, SPTSSA, SRGN, SRM, SRP14, SRP19, SRP54, SRPK2, SRPRB, SRSF10, SRSF2, SRSF4, SRSF5, SRSF7, SRSF9, SSBP2, SSBP3, SSBP4, SSR1, SSR2, SSR3, SSR4, ST6GAL1, ST6GALNAC6, STAG1, STARD3, STAT3, STAT5B, STIM1, STING1, STK17A, STK17B, STK4, STMN1, STMN3, STOML2, STT3B, STX8, SUB1, SUGT1, SUMO3, SUPT3H, SURF4, SVIP, SYF2, SYPL1, TAF1D, TAF7, TAF8, TAGAP, TAGLN2, TALDO1, TAP1, TASL, TATDN1, TATDN3, TBC1D1, TBC1D10C, TBC1D14, TBC1D22A, TBC1D5, TBCA, TBCB, TC2N, TCEAL4, TCTN3, TECPR1, TENT5A, TES, TESC, TESPA1, TFAM, TGIF1, TGOLN2, THAP5, THEMIS, THOC6, TIMCC, TIMM17A, TIMM8B, TLE3, TLE5, TLK1, TLN1, TM7SF3, TM9SF2, TM9SF3, TMBIM6, TMCO1, TMED10, TMED2, TMED5, TMED9, TMEM106B, TMEM131L, TMEM154, TMEM167A, TMEM179B, TMEM208, TMEM222, TMEM258, TMEM59, TMEM71, TMEM80, TMEM91, TMF1, TMSB4X, TMUB2, TMX1, TNF, TNFAIP3, TNFRSF1A, TNFRSF25, TNFRSF4, TNFSF10, TNIP2, TOB2, TOMM20, TOMM7, TOR3A, TPI1, TPM3, TPM4, TPP1, TPT1, TRA2B, TRABD, TRABD2A, TRAF5, TRAM1, TRAP1, TRAPPC12, TRAT1, TREM1, TRIAP1, TRIB1, TRIM13, TRIP12, TRIR, TRNT1, TSC22D3, TSPO, TSPYL1, TSPYL2, TSR2, TSTD1, TTC39C, TUBA1A, TUBB, TUFM, TXN, TXNDC11, TXNDC15, TXNDC17, TYK2, TYMP, UAP1, UBA5, UBA52, UBC, UBE2G1, UBE2I, UBE2J1, UBE2L3, UBE2N, UBE2V1, UBE2W, UBE2Z, UBE4B, UBLCP1, UBQLN2, UBXN1, UBXN4, UIMC1, UPF3B, UQCRH, UQCRQ, USF2, USP10, USP15, USP25, USP47, UTP18, UTP3, UXS1, UXT, VAMP2, VASP, VCP, VDAC1, VIM, VKORC1, VMA12, VNN2, VOPP1, VPS13C, VSIR, WAC, WARS1, WASF2, WASHC4, WDFY1, WDR45, WDR48, WDR74, WIPF2, WIPI2, WSB1, XAF1, XBP1, XCL2, YBX1, YBX3, YIF1A, YIF1B, YPEL3, YPEL5, YTHDF3, YWHAB, YWHAE, YWHAG, YWHAH, YWHAZ, YY1AP1, ZBED11, ZBP1, ZBTB10, ZBTB35, ZBTB38, ZBTB7A, ZBTB7B, ZC3H7A, ZCCHC7, ZDHHC7, ZFP36, ZFP36L1, ZFP36L2, ZMYND8, ZNF101, ZNF106, ZNF143, ZNF274, ZNF331, ZNF467, ZNF593, ZNF706, ZNF75A, ZNF791, ZNF83, ZRANB2, ZYX
Column: 41598_2025_93872_MOESM8_ESM.xlsx-B_cells_MEGs-MEGs

Genes (22): ACTB, ACTG1, CAPZB, FDX1, FLNA, HNRNPH1, HNRNPM, IQGAP1, MYH9, MYL6, NDUFA11, NDUFS2, PRDX1, RAC1, RNH1, RPA1, RUFY1, SAFB2, SLC2A3, SQSTM1, STRAP, TLN1
Column: 41598_2025_93872_MOESM9_ESM.xlsx-Sheet1-22_intersection_genes

Genes (136): ACADVL, AURKAIP1, BAK1, BBC3, BCKDK, BCL2, BCL2A1, BID, C2orf69, CASP3, CASP8, CBR4, CCDC90B, CHCHD10, CHCHD2, CHPT1, CLPX, CMC2, COQ10B, COX4I1, COX5A, COX6A1, COX6B1, COX6C, COX7A2, COX7B, COX7C, COX8A, COXFA4, CYC1, DBI, DLST, DTYMK, ECH1, ECSIT, FDX1, FTH1, FUNDC2, GCDH, GPX1, GSTK1, GUK1, HEBP1, HIBCH, HSD17B10, HSD17B8, IDH2, IDH3B, IDI1, ISCA1, ISOC2, LAP3, LDHB, LYPLAL1, MCL1, MCUR1, MFF, MGST1, MPC1, MRPL12, MRPL23, MRPL32, MRPL44, MRPL46, MRPL48, MRPL49, MRPL51, MRPL52, MRPL9, MRPS14, MRPS34, MT-ND2, MT-ND3, MT-ND4L, MTHFD2, NDUFA1, NDUFA11, NDUFA13, NDUFA5, NDUFA6, NDUFA8, NDUFAB1, NDUFAF3, NDUFB10, NDUFB11, NDUFB3, NDUFB4, NDUFB6, NDUFB7, NDUFC2, NDUFS5, NDUFS6, NDUFV2, NFU1, NIPSNAP3A, NME3, NME4, NUDT5, OXA1L, OXR1, PDHX, PDK1, PET100, PMAIP1, PNPLA8, PNPT1, PRDX2, PRDX3, PRDX4, PRDX5, PRELID1, QRSL1, ROMO1, SDHA, SLC25A24, SLC25A3, SLC25A6, SLIRP, SMDT1, SND1, STOML2, TFAM, TIMCC, TIMM17A, TIMM8B, TOMM20, TOMM7, TRAP1, TRIAP1, TRNT1, TSPO, TSTD1, TUFM, UQCRH, UQCRQ, VDAC1
Column: 41598_2025_93872_MOESM9_ESM.xlsx-Sheet1-136_intersection_genes

Paper: PMC11914642 (part 4 of 4)
